Source: Rummagene, which extracts columns of genes from supplementary tables. Genes are given as human symbols even where the study used another organism, and not in the table's order.

Genes (83): ABCC8, ZHX3, HOXA2, ABAT, CNTNAP5, ADCY5, HOXA10, CBX8, KCNC1, PTPRT, RNF213, MYLK, ROPN1B, MUC13, EMILIN3, HACD2, USP7, PLEKHA7, ZNF148, SAAL1, TBC1D16, LPIN3, GAA, PLCG1, NUCB2, HOXA4, CHD6, RBIS, HAPSTR1, TMEM114, TMEM186, HOXA7, MYLIP, CBX4, PDIA5, SKAP2, CTNNBL1, CBX2, UMPS, METTL22, CCDC14, EVX1, HOXA9, FYTTD1, LMLN, HOXA5, CCDC40, DRC9, LRCH3, SGSH, ROPN1, TOP1, PIK3C2A, NFE2L3, PMM2, RBFOX1, ADCK1, OTOG, HEG1, MUC4, SNX10, ENPP7, SLC26A11, MYOD1, SNX4, CARHSP1, OSBPL11, KALRN, GMPR, HNRNPA2B1, HOXA3, HOXA1, HOXA11, USH1C, RUBCN, ITGB5, SEMA5B, EIF4A3, CARD14, SEC22A, HOXA13, SLC12A8, MUC20
Column: Data_Sheet_1.docx-1-Gene_Name
Caption: has decreased through time, at a faster rate at 1,000 to 970 generations ago (**Supplementary Figure S1**)  Click here for additional data file

Genes (39): PMM2, CARHSP1, CHD6, PDIA5, MAFB, SEMA5B, ZHX3, RBFOX1, PIK3C2A, SLIRP, ADCK1, OTOG, LPIN3, SNW1, KALRN, MYOD1, ABCC8, NUCB2, TMEM114, ALKBH1, CDK1, MRPS21, ADCY5, UMPS, SAAL1, SEC22A, PLCG1, TOP1, ITGB5, HACD2, SLC49A4, METTL22, KCNC1, HSPBAP1, EMILIN3, USP7, USH1C, TMEM186, ABAT
Column: Data_Sheet_1.docx-4-Gene_Name
Caption: has decreased through time, at a faster rate at 1,000 to 970 generations ago (**Supplementary Figure S1**)  Click here for additional data file

Paper: PMC6448551
